Paper: PMC7370465
Gene lists read by software from the paper's tables and supplementary files (Rummagene). Names were converted to human gene symbols, whatever the organism studied; row order is not kept.

Column: 40359_2020_Article_441.nxml--Unnamed_4
Caption: The results of CFA are shown in Table **3**  Factor loadings of PWB 42 items and model fit in confirmatory factor analysesG1G2G3G4G5G6G7S1S2S3S4S5S6S7
Genes (8): GPANK1, CLIC1, RPS5, BAG6, PSMD1, C6orf47, MSH5, PRB3
